Paper: PMC6054837
Source: Rummagene, which extracts columns of genes from supplementary tables. Genes are given as human symbols even where the study used another organism, and not in the table's order.

Column: 12944_2018_Article_815.nxml--Target_genes
Caption: were synthesized by Sangon Biotech (Shanghai, China). The primer sequences are listed in Table **2**  Primer sequences used in this studyGAPDHHMG-CoA-RLDLRCYP7A1ACATLCATDGAT2LXRαPPARγPPARαFASN
Genes (6): CYP7A1, DGAT2, FASN, GAPDH, LCAT, LDLR
